Paper: PMC7186732
Gene lists read by software from the paper's tables and supplementary files (Rummagene). Names were converted to human gene symbols, whatever the organism studied; row order is not kept.

Column: atm-08-06-294.nxml--Gene_symbol
Caption: for further research. Moreover, the basic characteristics of the six DEcircRNAs are listed in **Table 2**  Basic characters of the six hub circRNAsTEX2HMGCS1RPPH1TMCO3PIGPZMYM4
Genes (5): HMGCS1, ZMYM4, SLC9D1, TEX2, PIGP
